Source: Rummagene, which extracts columns of genes from supplementary tables. Genes are given as human symbols even where the study used another organism, and not in the table's order.

Genes (5): SMARCA4, CYLD, KIT, CTNNB1, FAT4
Column: KHVI_20_2313281.nxml-Table_1-Timelines

Genes (97): BARD1, CD70, AR, APC, CD1E, CCND1, AXIN2, CD79B, BRAF, ACVR1, BUB1, BMX, BCOR, ABL2, ASXL1, ADAM29, CCNE1, AKT2, ABL1, CD22, ARFRP1, CD1D, CCND2, BCL7A, BLM, CAMTA1, ARHGEF17, AURKA, CD1C, ARHGAP4, BMPR1A, APOBEC3B, ATRX, CBL, B2M, AQP3, CD1B, CD79A, CDC42, BCL2, ARHGEF3, AXIN1, ATM, AXL, BRIP1, BRD4, ANGPT2, ABCB1, ALK, BAP1, ACVR1B, CARD11, BLK, ARHGAP6, ACVR2A, ANTXR2, ARHGEF25, ARID1A, CD36, ARHGDIA, ATF1, CD274, ABRAXAS1, BCORL1, ARID1B, CD74, CCN6, AURKB, ALOX12B, ARHGEF10, CD1A, BTG1, BRCA2, AKT1, BCL2L2, APEX1, BCL2L1, ADGRA2, BIRC3, CASP8, ATR, CALR, BIRC5, ARAP3, AFF3, CBFB, BTG2, BCL6, BTK, CCND3, BCR, CCNB3, ARID2, ARAF, AMER1, BRCA1, AKT3
Column: KHVI_A_2313281_SM0233.xlsx-Supplemental_Table_2-Unnamed_1

Genes (98): CFTR, CTNNA3, DIS3, ERCC1, DYNLL1, DDR2, CSF1, CTLA4, DAXX, DOT1L, EPCAM, CDK12, CEACAM3, CYP17A1, CDK4, DICER1, ERRFI1, ELOC, CDH1, CHEK1, DROSHA, ECT2, CUL4A, DGCR8, CRBN, CTNNA2, CRKL, ERBB3, CTCF, EPHA6, ERCC3, CHD2, DEF6, EGFR, CIC, EPHA2, CXCR4, EGF, CDKN2A, CYP2D6, CDK2, ERCC2, EPHA8, ETV5, ESR1, EPHA5, CEBPA, EP300, CDKN2B, EPHB1, EPAS1, CDK6, EED, EPHA7, DRD2, CDC73, CREBBP, DHODH, COL2A1, DIS3L2, ELF3, CTNNB1, CSF3R, ERG, DDR1, EPHB4, CUL3, EPHA3, DDIT3, CDK8, DCTN1, CREB3L1, CTNNA1, CSNK1A1, DNMT3A, COL1A1, ETV1, E2F3, CYLD, DNMT3B, EMSY, CDKN1A, CDKN1B, CLDN18, CHEK2, ERBB4, ERCC4, CHD4, CRLF2, ERCC5, DLC1, CSF1R, CREB3L2, CSK, CDKN2C, ETV4, DEK, DPYD
Column: KHVI_A_2313281_SM0233.xlsx-Supplemental_Table_2-Unnamed_2

Genes (98): FGF21, FUBP1, FGF18, EZR, HDAC9, GEN1, FYN, FLI1, HSD3B1, FNDC3B, GABRA6, GNAS, GATA2, FAM135B, FANCD2, FOXL2, GATA3, FGFR3, FLT1, FAS, FBXW7, H3-3B, FBXO31, FAT1, FANCA, GATA1, HDAC2, FGF5, FGF4, FGFR4, FANCL, FLT4, HGF, HSP90AA1, FAT3, HDAC1, FGF2, HOXB13, FAT4, FUS, FGFR2, GALNT12, FGR, HNF1A, FH, FANCC, ETV6, FGF10, FEN1, FBXO22, GLI1, H3C2, GSK3B, HCK, FLT3, FPR1, GRIN2A, FRS2, FGF7, HMGA1, FGFR1, FGF19, FANCI, FARP1, H2AX, FGF3, FANCG, FGF1, FGF14, HMGA2, FOXA1, GREM1, FANCM, FOXP1, H3-3A, FGF9, GTF2I, FGF12, EZH2, FANCE, GATA4, HRAS, GLI2, FGF6, GRM3, GNA13, GATA6, FEV, GID4, FANCF, FOS, GNA11, FOXO1, GLI3, GNAQ, FGF23, FOXM1, FLCN
Column: KHVI_A_2313281_SM0233.xlsx-Supplemental_Table_2-Unnamed_3

Genes (97): MCF2L, IRS2, MYB, MECOM, MSH6, IL7R, MEF2B, MPL, MACC1, MAX, KNSTRN, JAK2, MET, MSH2, MUTYH, LMO1, JAK3, KEL, JAK1, KDM5B, MERTK, KDM5A, INPP4B, KLHL6, MAP4K5, MAP3K1, IGF2, INHBA, MEN1, LRP1B, MAGI2, KLF5, MYD88, MRE11, MED12, KAT6A, LYN, MAP3K13, LIMK1, MYCL, MGMT, IRF4, LRP1, LRP2, MCL1, MITF, KDM5C, ID3, MDM4, MSC, MLLT3, MST1R, MTG1, KDR, KMT2C, MAF, MSH3, ITK, LRIG1, MYOD1, LOXL2, MUC16, KDM6A, KIT, IDH2, LIN28B, KRAS, LCK, MS4A1, IDH1, MYC, LZTR1, IDO1, KMT2D, KEAP1, MKNK1, MTOR, MAML2, MDM2, MTAP, MLH1, MAPK1, IRF2, JUN, MR1, IKZF1, MYBL1, IKBKE, MYCN, HTATIP2, MYH11, KMT2A, MAP2K4, IRF1, LTK, JAZF1, IGF1R
Column: KHVI_A_2313281_SM0233.xlsx-Supplemental_Table_2-Unnamed_4

Genes (97): OBSCN, PGK1, POLE, NOTCH1, NTRK1, PTK6, NONO, POT1, NRG1, PDK1, NF2, NSD1, PIK3R2, P2RY8, NFE2L2, PTPN11, PALB2, NSD3, PDGFRB, NT5C2, PARP4, NEK11, PAX3, PAX7, NUP88, PRPF38B, PRSS8, NTRK3, PREX2, PRF1, PRKCI, NTHL1, NAB2, PIK3R1, POLD1, PPP2R2A, PARP2, NOTCH3, NFKBIA, NFIB, PLCG2, PIK3CG, NSD2, PARP1, PRSS1, PPP2R1A, NET1, PTEN, NRG3, PIK3C3, PIK3CD, PIK3CB, PIK3C2G, PIM1, PML, PBRM1, NPM1, NRAS, PDCD1LG2, NOTCH2, NF1, NUTM1, PDGFRA, NR4A3, PHOX2B, PAX5, PARP3, NCOA2, PBX1, PAK1, PRKACA, POLB, PPARG, NCOR1, PDGFB, PTK2, NOTCH4, PLA2G1B, PRKN, PRKAR1A, PTCH1, PHF6, NBN, PMS2, PAK3, NECTIN4, PKD2, NUP93, NTRK2, PKN1, PIK3CA, PRKACB, NKX2-1, PRKDC, PRDM1, NPAT, PIK3C2B
Column: KHVI_A_2313281_SM0233.xlsx-Supplemental_Table_2-Unnamed_5

Genes (100): SSX1, RHEB, STAT4, RUNX1T1, REL, RAD51B, SETBP1, RB1, SLC34A2, SETD2, SND1, SMAD3, ROCK1, SIK1, RXRA, SDHD, SLC6A2, SMARCD1, SRSF2, RBBP8, SDHC, STK11, RSPO3, SF3B1, RECQL, SPOP, RAD51, SPEN, SIX1, RHOA, SS18, RELB, SOX2, SMAD4, SGK1, SHQ1, SDC4, RUNX1, SDHB, SERPINB4, SHOC2, STAT3, RSPO2, RAD21, PTPRT, RASA1, PTPRO, SPTA1, RET, SKP2, RAD17, RARA, ROS1, STAG2, RGS7, RIT1, RAD50, RAD54B, STAT6, SRC, RAC1, SIX2, RNASEL, RAD51D, SOCS1, SOX10, SLC1A2, SMAD2, SMO, RAD54L, SERPINB3, RBM10, SDHA, SPHK1, SMARCA2, SOX9, QKI, RECQL4, RICTOR, SLIT2, SDHAF2, SLX4, SMARCA4, SPINK1, SMARCE1, RANBP2, SMARCB1, SRGAP1, RAF1, SNCAIP, RAD52, SIAH2, REV3L, RPTOR, RELA, RHBDF2, RAD51C, RNF43, ROCK2, SRMS
Column: KHVI_A_2313281_SM0233.xlsx-Supplemental_Table_2-Unnamed_6

Genes (73): ZNF703, VGLL3, TENT5C, ZNRF3, TRAF7, XPO1, TNFSF13B, TIE1, TYK2, ZNF750, TNFSF11, TFEB, TPMT, TP53, ZBTB2, TCF3, TNK2, YWHAE, TNFAIP3, YES1, SYK, TNFRSF14, U2AF1, WNK1, TRIO, TSPAN1, SUZ12, WT1, TAF1, TERF2, TP63, XRCC2, TEK, TET1, TIPARP, TYRO3, TFE3, ZNF217, VHL, TSC1, WEE1, TSHR, ZFHX3, TBX3, VAV1, SUFU, USP6, WEE2, TARBP2, TGFBR2, TCF7L2, TOP1, TSPAN31, TMEM127, TSC2, XIAP, TGFBR1, TACSTD2, STK24, YAP1, UGT1A1, TMPRSS2, XPO5, TOP2A, TET2, ZRSR2, XRCC3, TET3, TERT, TNFRSF19, WRN, TLX1, VEGFA
Column: KHVI_A_2313281_SM0233.xlsx-Supplemental_Table_2-Unnamed_7

Genes (96): CALR, BCR, BCL2L2, ACVR1B, ATM, CD1A, CBFB, B2M, ARFRP1, BRD4, ADORA2A, ABRAXAS1, CBL, AQP3, ARHGEF10, AMER1, CCN6, BCOR, AXL, CCND3, BRCA2, BUB1, ARHGEF25, APC, AKT1, ADGRA2, ABL2, ABCB1, CASP8, CCNB3, ASF1A, BLM, ACVR1, BAP1, AXIN1, BMPR1A, ARID2, ABCE1, BRAF, ARHGAP6, ATR, ARHGAP4, CCND2, BRCA1, ACVR2A, CCNE1, BCL2, ARID1A, ANTXR2, CAMTA1, ARHGDIA, BTK, ATRX, ABL1, BTG1, AR, CD1D, ANGPT2, ARAF, AURKA, AXIN2, ALKBH3, BARD1, BMX, ARHGEF3, AKT3, BTG2, AFF3, APOBEC3B, BIRC5, BCL2L1, ADAM29, CD1C, ALOX12B, AURKB, CARD11, ANXA1, ARAP3, BIRC3, CD22, ALK, ARID1B, BLK, ASXL1, CD36, BCORL1, CD1E, BCL6, AKT2, CCND1, ARHGEF17, ATF1, BCL7A, BRIP1, CD1B, APEX1
Column: KHVI_A_2313281_SM0233.xlsx-Supplemental_Table_3-Unnamed_1

Genes (99): DNMT3B, CFTR, EPHA5, DROSHA, CLDN18, DAB2IP, DYNLL1, ERCC3, CXCL13, CSF1, CD79B, CREB3L2, CIC, CTSC, CHEK1, CHD4, CHEK2, CTNNB1, CDK2, DDIT3, CDK12, CTCF, CSF1R, CTNNA1, CD79A, CYP2D6, EGFR, EPHA7, DDR2, CDC42, EPHA2, EPAS1, CRKL, EP300, DOT1L, DHODH, CDK8, CDKN2C, EPHB4, ERCC1, ENTPD1, ERBB4, DPYD, EED, COL1A1, CSF3R, CRLF2, E2F3, EGF, ELOC, CDKN1A, ERBB3, EPHA3, CYLD, ERCC2, CSK, DIS3L2, DAXX, DGCR8, DIS3, CEACAM3, CTLA4, CDK4, CSNK1A1, DEK, EMSY, EPHA6, DCTN1, CREB3L1, CDKN2B, COL2A1, EPHA8, DEF6, CHD2, CYP17A1, CD74, CRBN, CUL4A, CUL3, CTNNA2, CXCR4, CDKN2A, CDKN1B, ECT2, EPCAM, DLC1, DDR1, CD70, DNMT3A, CDC73, CEBPA, CDH1, CDK6, DICER1, DRD2, ELF3, CTNNA3, EPHB1, CREBBP
Column: KHVI_A_2313281_SM0233.xlsx-Supplemental_Table_3-Unnamed_2

Genes (97): GLI3, EZH2, FGF9, HCK, FGR, FGF6, FGF18, GEN1, FANCG, FGF21, FAT4, FAS, FAT3, ERCC4, EZR, FLT1, FLCN, FAT1, FANCI, GTF2I, FEN1, EXOC2, GLI2, GATA1, FPR1, GID4, FBXO22, ETV4, FOS, GRM3, FEV, FGF14, GATA3, FRS2, GSK3B, FGF7, FGFR3, FOXA1, ERG, FANCF, FOXL2, FANCE, FSIP2, FGF3, FANCL, GNAS, FYN, H3-3B, GATA6, FGF4, FTO, FOXM1, H3C2, FANCA, FBXO31, FANCC, FLT4, GREM1, GALNT12, ERRFI1, FBXW7, H2AX, H3-3A, FGFR1, GNA13, FGFR4, GNAQ, FANCD2, ETV1, GABRA6, FARP1, FAM135B, GRIN2A, FGF19, FOXP1, FLT3, GLI1, ERCC5, FOXO1, GNA11, FGF23, ETV5, FH, FGF5, FGF12, GATA2, GATA4, FGF10, FUS, FANCM, FGFR2, FNDC3B, FGF2, FLI1, FUBP1, FGF1, ETV6
Column: KHVI_A_2313281_SM0233.xlsx-Supplemental_Table_3-Unnamed_3

Genes (97): MET, HOXB13, MAGI2, KEAP1, KAT6A, LRIG1, MDM4, MCF2L, MAP3K1, HDAC2, MAF, IDH2, LOXL2, LIN28B, MRE11, IL2RA, JAZF1, IRS2, KDM6A, KMT2D, HMGA1, INPP4B, KLHL6, KMT2A, KEL, MITF, MGMT, IGF2, KDM5B, JAK2, IRF2, MAML2, ITK, LMO1, MAP4K5, IRF4, LTK, LZTR1, MECOM, HSP90AA1, JAK3, MLH1, MAP3K13, KDM5C, LYN, HSD3B1, KRAS, MLH3, MERTK, LCK, JUN, KLF5, HRAS, MCPH1, LRP2, MSC, MEF2B, MDM2, IKZF1, MEN1, KDR, LIMK1, HDAC9, HNF1A, MC1R, KNSTRN, INHBA, HDAC6, IDO1, IRF1, IDH1, HNF1B, KDM5A, MS4A1, IL7R, IKBKE, MKNK1, HTATIP2, MAP2K4, HGF, IGF1R, ID3, MAX, LRP1, KMT2C, JAK1, MR1, MAPK1, KIT, MCL1, MPL, MLLT3, HMGA2, MACC1, HDAC1, LRP1B, MED12
Column: KHVI_A_2313281_SM0233.xlsx-Supplemental_Table_3-Unnamed_4

Genes (97): PMS2, PIK3R1, PIK3C2G, NRAS, NTNG1, PGK1, NFIB, NTRK3, PDGFB, PIK3CG, PAK3, PIK3C3, POLB, PDCD1LG2, NSD3, NKX2-1, MYCN, MSH3, MTG1, NET1, PHOX2B, PDGFRB, NTRK1, NOTCH1, NRG3, MSH6, PAX7, PAK1, P2RY8, NEK11, NUP88, PALB2, PARP1, NUTM1, MST1R, PIK3CA, MYB, MYD88, PHF6, NF1, MUTYH, PARP4, NTHL1, PKN1, NT5C2, PAX3, PIK3C2B, NOTCH2, NPM1, POLD1, MYOD1, PLCG2, PAX5, MTOR, MYC, MTAP, PIM1, MYH11, POT1, MUC16, NFE2L2, OBSCN, NCOA2, POLE, NAB2, PIK3CB, PLA2G1B, PML, MYCL, PIK3CD, PDGFRA, NRG2, NTRK2, NECTIN4, PBRM1, MSH2, MYBL1, NCOR1, NFKBIA, NOTCH3, PARP2, P2RX7, PDK1, NOTCH4, NRG1, NONO, PKD2, NF2, PBX1, PIK3R2, NBN, NPAT, NSD1, PARP3, NSD2, NR4A3, NUP93
Column: KHVI_A_2313281_SM0233.xlsx-Supplemental_Table_3-Unnamed_5

Genes (100): REL, PTK2, SDHA, RELB, SIAH2, SETBP1, PRMT5, PREX2, RHBDF2, PTPRT, SMARCE1, RAD50, PPP2R1A, RET, RPTOR, RAD52, RGS7, PRSS1, SMARCA2, RAD51B, ROCK2, RECQL4, SDC4, PRF1, ROS1, ROCK1, RAD51D, SLC1A2, SERPINB3, RBM10, RELA, PPARG, SLX4, SDHAF2, SLC34A2, SLC6A2, SKP2, RAD54L, PTPRO, PTPRD, REV3L, RAC1, SMAD4, PRKCI, SERPINB4, RHEB, PRKDC, PTCH1, RAD17, QKI, SIX1, RB1, RICTOR, RAF1, SETD2, PRDM1, RECQL, PRKN, RAD54B, SHOC2, SLIT2, SIX2, SMARCA4, RAD51AP1, RNASEL, PRKACA, SHQ1, PTK6, PRSS8, PTPN11, RUNX1, RIT1, SDHC, PRPF38B, RAD51, RSPO3, SMARCD1, RBBP8, RUNX1T1, SMAD3, RHOA, SDHB, RAD51C, SMARCB1, RNF43, PPP2R2A, RAD21, RSPO2, SF3B1, PRKACB, PTEN, SMAD2, RXRA, RARA, SGK1, SIK1, RANBP2, RASA1, PRKAR1A, SDHD
Column: KHVI_A_2313281_SM0233.xlsx-Supplemental_Table_3-Unnamed_6

Genes (99): TRIO, TET3, TERT, SRSF2, STK11, WDR5, TRAF7, TEAD3, SPTA1, SOX2, STK24, TMEM127, TIPARP, TNFRSF19, STAT6, TGFBR3, YES1, TNK2, WEE2, XPO1, TCF7L2, SOX9, VGLL2, TSC1, TEK, TGFBR1, SOCS1, TOP2A, WT1, TNFAIP3, TNFSF11, STAG2, USP6, TYK2, WNK1, SPOP, TET1, WRN, SRGAP1, TSHR, TAF1, TEAD2, TSPAN1, TOP1, U2AF1, TRIB3, TSC2, TERF2, TEAD1, TEAD4, UGT1A1, TMPRSS2, TGFBR2, TFE3, STAT4, SRMS, TIE1, USP11, XRCC3, VGLL3, TENT5C, SYK, TP63, TPMT, XIAP, TBX3, VEGFA, SND1, SNCAIP, SRC, SOX10, TLX1, SMO, SSX1, SUZ12, SPEN, TIGIT, SPHK1, XRCC2, VHL, XPO5, SPINK1, TSPAN31, TARBP2, TYRO3, TNFSF13B, TNFRSF14, TET2, STAT3, WEE1, TACSTD2, TCF3, YAP1, SYNE1, SUFU, TP53, TFEB, VAV1, SS18
Column: KHVI_A_2313281_SM0233.xlsx-Supplemental_Table_3-Unnamed_7

Genes (8): ZNRF3, ZNF703, YWHAE, ZNF217, ZBTB2, ZRSR2, ZFHX3, ZNF750
Column: KHVI_A_2313281_SM0233.xlsx-Supplemental_Table_3-Unnamed_8

Paper: PMC10865920
